Gene lists read by software from the paper's tables and supplementary files (Rummagene). Names were converted to human gene symbols, whatever the organism studied; row order is not kept.

Genes (25): B3GAT1, CCR4, CCR6, CD14, CD19, CD27, CD28, CD33, CD38, CD4, CD68, CD69, CEACAM8, CXCR3, CXCR5, IL3RA, ITGA1, ITGAE, KIR2DS4, LAG3, NCAM1, NT5E, PTPRC, TIGIT, TNFRSF4
Column: Table_2.xlsx-Table_S2-markers_in_subsets-Unnamed_7
Caption: Click here for additional data file

Genes (24): B3GAT1, CCR4, CCR6, CD14, CD19, CD27, CD28, CD33, CD38, CD4, CD68, CD69, CEACAM8, CXCR3, CXCR5, IL3RA, ITGA1, ITGAE, KIR2DS4, NCAM1, NT5E, PTPRC, TIGIT, TNFRSF4
Column: Table_1.xlsx-Sheet1-Unnamed_2
Caption: the cells in this study. Detailed information on the 42 markers is listed in **Table S1**  Click here for additional data file

Paper: PMC9852836
